Gene lists read by software from the paper's tables and supplementary files (Rummagene). Names were converted to human gene symbols, whatever the organism studied; row order is not kept.

Genes (19): CHEK2, FAT1, SMARCA4, FLT1, EZH2, NTRK3, FGFR3, TP53, JAK3, JUN, CRKL, KDM5A, KRAS, BTK, LRP1B, KEAP1, STAG2, NOTCH2, AKT1
Column: Table_4.docx-0-PPD
Caption: (3.6%), and PIK3CA (3.6%) were the top 5 genes in the HPD group ( **Supplementary Table 4**)  Click here for additional data file

Genes (20): TP53, JAK3, BRIP1, DOT1L, PDE11A, RB1, BLM, AKT2, EGFR, PIK3CA, CHD8, KRAS, GRIN2A, BRAF, ATM, DTL, GATA2, JAK2, SETD2, ARID2
Column: Table_4.docx-0-HPD
Caption: (3.6%), and PIK3CA (3.6%) were the top 5 genes in the HPD group ( **Supplementary Table 4**)  Click here for additional data file

Genes (20): KRAS, CHD8, BLM, TP53, PIK3CA, EGFR, SMO, DOT1L, JAK2, PDE11A, TET2, ATM, DNMT3A, GATA2, BRAF, STAG2, ARID2, JAK3, SETD2, RB1
Column: fonc-13-1231094.nxml--Before_treatment
Caption: , whereas the top mutant gene frequency increased significantly in patients with HPD ( **Table 2**)  Gene mutation frequency change in HPDFrequencyTP53ATMEGFRPIK3CAAKT2APCARID2BLMBRAFBRIP1CCNE1CHD8CHEK2CYP2D6COT1LDTLEP300EPAS1FANCEFANCF

Genes (19): BRAF, FANCF, BRIP1, ARID2, BLM, EGFR, CYP2D6, EPAS1, CHD8, DTL, ATM, CCNE1, FANCE, APC, AKT2, PIK3CA, CHEK2, TP53, EP300
Column: fonc-13-1231094.nxml--Unnamed_3

Paper: PMC10667039
